Source: Rummagene, which extracts columns of genes from supplementary tables. Genes are given as human symbols even where the study used another organism, and not in the table's order.

Genes (5): GCLC, GPX4, NQO1, SLC7A11, SQSTM1
Column: LSA-2023-02205.nxml--Gene
Caption: ACTINHMOX-1NQO1GCLCSQSTM1SLC7A11GPX4

Paper: PMC10599979
